Gene lists read by software from the paper's tables and supplementary files (Rummagene). Names were converted to human gene symbols, whatever the organism studied; row order is not kept.

Genes (9): BCL2, PMAIP1, BAX, BCL2L11, BID, BAD, MCL1, NSD2, GAPDH
Column: 41420_2021_402_MOESM1_ESM.docx-0-Gene_Name
Caption: CA. GAPDH was used as a normalization control. Primers sequence were listed in Table **S1**  supplementary Table 1

Paper: PMC7815777
